Paper: PMC11561645
Gene lists read by software from the paper's tables and supplementary files (Rummagene). Names were converted to human gene symbols, whatever the organism studied; row order is not kept.

Column: ACEL-23-e14352-s001.docx-2-Gene
Genes (6): IL18 SERPINE1 HMGB1 IL10 IL6 GAPDH
